Gene lists read by software from the paper's tables and supplementary files (Rummagene). Names were converted to human gene symbols, whatever the organism studied; row order is not kept.

Genes (5): ATRX EGFR PTEN SEL1L TP53
Column: 432_2021_Article_3536.nxml--Biomarker
Caption: Table **2**  pTERT in glioma and co-occurrence with other biomarkersIDH1/2EGFRPTENTP53ATRXMGMT promoter methylation1p19q co-deletionSEL1L

Paper: PMC7954705
